Source: Rummagene, which extracts columns of genes from supplementary tables. Genes are given as human symbols even where the study used another organism, and not in the table's order.

Genes (38): OSBPL9, SKA3, LZTS1, PTPN5, RPGR, RBMX, HLA-DRB1, OTOF, APOB, MAST4, VAV3, ATP8B1, ATM, OBSCN, KLHDC3, CCDC180, RYR2, TCF7L2, MUC16, NEB, GPX5, MST1, RBFOX1, KCNJ12, CTCF, SH3RF1, TBXT, PABPC1, SCLT1, FN1, PGAP1, SPTA1, LRP2, PAK2, GABRA5, KIF4B, PRMT2IP, RNF43
Column: v1.xml-Table_2-Tissue

Genes (25): ZNF521, SMAD4, TP53, NCOA1, PAX8, KRAS, MYCL, OCA2, TCF7L2, NTRK3, TRIP11, CHEK2, LCP1, CLTCL1, KMT2C, MALT1, SLC45A3, PDE4DIP, TBXT, NACA, KDM6A, NSD1, CCDC6, GNAS, NUP98
Column: v1.xml-Table_3-Unnamed_0

Genes (6): DAXX, BLM, TBXT, GOLGA5, OCA2, ATM
Column: v1.xml-Table_3-Gene

Genes (33): TENM4, CDH4, DPP6, ATM, NAV3, KRAS, MUC16, NBAS, ADGRD1, DNAH8, PKHD1L1, NEB, HMCN1, OBSCN, FNIP1, RYR1, SYCE1, SCN2A, RYR2, USP34, LRFN5, ATP10A, OCA2, RYR3, PCDHGA1, MYO1E, SPATA17, NTRK3, TBXT, LAMA1, KMT2C, CSMD1, FN1
Column: v1.xml-Table_4-Unnamed_0

Paper: PMC3926442
